Paper: PMC6006761
Source: Rummagene, which extracts columns of genes from supplementary tables. Genes are given as human symbols even where the study used another organism, and not in the table's order.

Column: br-09-01-0008.nxml--Gene; br-09-01-0008.nxml--Unnamed_0; br-09-01-0008.nxml--Gene_chr_locus
Caption: FAM205A, FAM160A1, OR52E4 were not related to ICH, SAH, or other cerebrovascular disease-related phenotypes (**Table X**)  Relationship of genes and SNPs associated with intracerebral hemorrhage or subarachnoid hemorrhage in the present study to previously reported cerebrovascular disease-related phenotypesIntracerebral hemorrhageDNTTIP2FAM205ASVEP112q24.1ACAD10ALDH2Subarachnoid hemorrhageFAM160A1OR52E4
Genes (9): CTNNA3, UTP20, GOSR2, CDK18, HHIPL2, TRIB3, CDSN, NYNRIN, HLA-C
